Paper: PMC5885411
Source: Rummagene, which extracts columns of genes from supplementary tables. Genes are given as human symbols even where the study used another organism, and not in the table's order.

Column: 13048_2018_399_MOESM1_ESM.xls-Gene_List-Unnamed_0
Caption: number of key regulators that maintain the mitotic spindle checkpoint. Specifically, we determined that 2**1**  Table S1. List of significant genes illustrating enrichment and depletion of genes across 3 ovarian cancer cell lines. (XLS 38 kb)
Genes (24): SACK1D, AURKA, CENPF, PSME1, NDC80, TCEAL9, SERTAD4, CCNB1, BUB1, HMGB2, STMN3, NEK2, UBE2C, TFPI2, PTK2, CENPE, BNIP3, RUMY4, ENO2, ASPM, SPRY2, CKAP5, COL18A1, PMEPA1
